Source: Rummagene, which extracts columns of genes from supplementary tables. Genes are given as human symbols even where the study used another organism, and not in the table's order.

Genes (1234): ABAT, ABCA12, ABCA13, ABCA4, ABCA8, ABCC3, ABLIM3, ABTB3, ACAN, ACAP1, ACKR5, ACOT11, ACOT12, ACSF2, ACSL6, ACTG2, ADAMDEC1, ADAMTS14, ADAMTS15, ADAMTS16, ADAMTS19, ADAMTS4, ADAMTS7, ADH1A, ADH1B, ADH1C, ADM, ADORA3, ADRB1, AFM, AGAP2, AGBL4, AGR2, AGR3, AGXT, AHNAK2, AICDA, AIF1L, AIM2, AKAP3, ALB, ALDH1A2, ALDH3B2, ALDH6A1, ALDOB, ALOX15B, ALS2CL, ALX1, AMBP, AMPH, AMZ1, ANGPT2, ANGPTL1, ANGPTL3, ANGPTL4, ANK2, ANKRD2, ANKRD34B, ANLN, ANO4, ANO5, ANXA3, ANXA9, AOAH, AP1M2, APBB1IP, APCDD1L, APLN, APOBEC3H, APOC1, APOC3, APOH, AQP2, AQP3, AQP5, AQP6, ARG2, ARHGAP22, ARHGAP9, ARHGEF38, ARL4D, ASB15, ASB5, ASF1B, ASPDH, ASPHD1, ASPM, ASPNAT, ATG9B, ATP12A, ATP1A1, ATP2B2, ATP2B3, ATP2C2, ATP4B, ATP6V0A4, ATP6V0D2, ATP6V1B1, ATP6V1C2, ATP6V1G3, ATP8B3, ATRNL1, AURKB, AVPR1B, AVPR2, B4GALNT1, B4GALNT2, B4GALNT3, BARX2, BATF, BCAS1, BCL2L10, BDH1, BEX1, BHLHE41, BIRC5, BIRC7, BMP7, BMPR1B, BNIPL, BSND, BSPRY, BTBD16, BTC, BTK, BUB1, C16orf89, C1QA, C1QB, C1QC, C1QL1, C1orf116, C1orf162, C1orf226, C2, C3, C3orf52, C4A, C5orf46, C7, CA10, CA4, CA8, CA9, CACNA2D2, CACNA2D3, CADM4, CALB1, CALCA, CALML3, CAMK2A, CAPN11, CAPN6, CAPS, CAPSL, CASR, CBLC, CBLN2, CCBE1, CCDC160, CCDC88B, CCL11, CCL18, CCL20, CCL4, CCL4L2, CCL5, CCNA2, CCNB2, CCNI2, CCNP, CCR5, CD180, CD1D, CD2, CD244, CD247, CD27, CD300A, CD300C, CD300LF, CD37, CD3D, CD3E, CD3G, CD48, CD5, CD52, CD5L, CD6, CD68, CD7, CD70, CD72, CD84, CD86, CD8A, CD8B, CD96, CDC25C, CDC45, CDC50B, CDC6, CDCA2, CDH16, CDH3, CDH4, CDH8, CDH9, CDHR1, CDKN2A, CDO1, CDT1, CEL, CENPA, CEP55, CFAP95, CFTR, CGA, CGN, CGNL1, CGREF1, CHAC1, CHD5, CHGA, CHGB, CHIT1, CHL1, CHODL, CHP2, CHRDL1, CHRNA1, CHRNA4, CHST13, CHSY3, CIMAP1B, CKAP2L, CKMT1A, CKMT1B, CKMT2, CLCNKA, CLCNKB, CLDN10, CLDN11, CLDN14, CLDN16, CLDN19, CLDN8, CLEC12A, CLEC7A, CLIC5, CLNK, CLSTN2, CLUL1, CNGA1, CNKSR1, CNTFR, CNTN1, CNTN3, CNTN5, COBLL1, COL1A1, COL23A1, COL4A3, COL4A4, COL4A5, COL4A6, COL5A3, COL9A2, CORO1A, CORO2B, COX4I2, COXFA4L2, CP, CPA3, CPAMD8, CPN2, CPNE4, CPNE6, CR2, CRABP1, CRB2, CREB3L3, CRHBP, CRIPTO, CRISP2, CRTAM, CRYAA, CSDC2, CSF3R, CSPG4, CST7, CSTA, CTHRC1, CTLA4, CTSW, CTXN3, CWH43, CXCL10, CXCL11, CXCL13, CXCL9, CXCR3, CXCR4, CXCR6, CYP17A1, CYP1A1, CYP24A1, CYP27B1, CYP2B6, CYP2J2, CYP39A1, CYP4F2, CYP4F3, CYS1, CYTH4, DACH1, DACH2, DACT2, DAO, DCLK3, DCN, DDN, DDX25, DEF6, DEFB1, DEGS2, DEPDC1, DES, DIO1, DIRAS1, DIRAS2, DIRAS3, DLGAP2, DLGAP5, DLK2, DLX1, DLX5, DMRT2, DMRTC1B, DNAH11, DNAJC5B, DNASE1, DNASE1L3, DNER, DNMT3L, DOC2A, DOCK2, DOK3, DOK7, DPEP1, DPEP2, DPP10, DPP6, DPT, DTL, DTX1, DUSP15, DUSP26, DUSP9, E2F1, E2F2, E2F7, E2F8, EBF2, EBI3, EDA2R, EDDM3A, EFHD1, EGF, EGLN3, EHD2, EHF, ELF5, ELMOD1, ELOVL2, EMX1, ENAM, ENO2, ENPP3, ENPP6, ENTPD3, EOMES, EPB41L4B, EPCAM, EPCIP, EPN3, EPO, EPS8L1, ERBB4, ERMP1, ERP27, ESM1, ESRP1, ESRRB, ESRRG, ETV4, ETV7, EYA4, F11, F2RL3, FA2H, FABP1, FABP6, FABP7, FAM111B, FAM151A, FAM163A, FAM167A, FAM169A, FAM180A, FAM181B, FAM184B, FAM3B, FAM78A, FAM81A, FASLG, FATE1, FBN3, FBXO2, FCER1G, FCGR1A, FCGR3A, FCHO1, FCRL3, FCRL6, FER1L6, FGD2, FGF1, FGF9, FGFBP1, FIBCD1, FKBP10, FLRT1, FMN2, FMNL1, FMO5, FOLR3, FOXA3, FOXI1, FOXI2, FOXJ1, FOXM1, FPR3, FREM1, FREM2, FRG2B, FRG2C, FRMD1, FRMD7, FSTL4, FXYD3, FXYD4, G6PC1, GABRA2, GABRA4, GABRB2, GABRD, GABRP, GAD1, GADL1, GAL3ST1, GAL3ST3, GAL3ST4, GALNT3, GAPT, GAS1, GAS2L3, GATA3, GATA5, GBP5, GCGR, GCM1, GCNT4, GCOM1, GDF6, GGT6, GJC1, GLDC, GLOD5, GLRB, GMPR, GNLY, GNRH1, GOLGA7B, GP2, GPC3, GPC5, GPM6B, GPR15LG, GPRC5A, GPX2, GREM2, GRHL2, GRIK2, GRIK3, GRIK5, GRM1, GSTM3, GSTO2, GTSE1, GUCA1C, GUCA2B, GYG2, GZMA, GZMB, GZMH, GZMK, HAMP, HAP1, HAPLN1, HAPLN3, HAVCR2, HECW1, HEPACAM2, HHLA2, HJURP, HK2, HK3, HLA-DQB1, HLA-DQB2, HLA-F, HLA-G, HLX, HMGCS2, HMOX1, HOMER1, HOXB8, HOXB9, HPCA, HPCAL4, HPD, HPGD, HPSE2, HRG, HRH2, HS3ST2, HS6ST2, HS6ST3, HSD11B2, HSF4, HSPA2, HSPA6, HSPB7, HSPB8, HTR6, HTRA4, IBSP, ICOS, IDO1, IFNG, IGF2BP2, IGFBP2, IGFBP3, IGLON5, IGSF10, IGSF11, IGSF6, IGSF9, IKZF1, IL10RA, IL11, IL12RB1, IL18RAP, IL20RA, IL20RB, IL21R, IL2RB, IL32, IL33R, ILDR1, INHBB, INPP5J, INSRR, IQGAP3, IRF6, IRX1, IRX2, ISG20, ISM2, ITGAD, ITGAL, ITGAX, ITGB2, ITGB6, ITIH2, ITK, ITLN1, ITPKA, IYD, JAK3, JAKMIP1, KBTBD12, KCNA4, KCNE1, KCNG3, KCNH3, KCNIP1, KCNJ1, KCNJ10, KCNJ12, KCNJ13, KCNK10, KCNK13, KCNK3, KCNK9, KCNMA1, KCNMB2, KCNN1, KCTD8, KIF14, KIF18B, KIF1A, KIF20A, KIF21B, KIF4A, KIF5A, KIRREL2, KISS1R, KLC3, KLHL13, KLHL14, KLHL6, KLK1, KLK5, KLK6, KLK7, KLRD1, KLRG2, KLRK1, KNG1, KRABD3, KRT7, KRTAP5-8, KSR2, L1CAM, LAD1, LAG3, LAIR1, LAMA4, LAMB4, LAMC2, LAPTM5, LAT, LAT2, LCN2, LDHD, LGALS12, LGI2, LGI4, LGR5, LHX1, LILRA4, LILRA6, LILRB1, LILRB2, LILRB3, LILRB4, LINGO2, LIPH, LIX1, LMO3, LMX1B, LONRF2, LOX, LOXL2, LPCAT1, LRP1B, LRRC19, LRRC2, LRRC43, LRRC52, LRRN1, LRRN2, LSAMP, LSP1, LST1, LUM, LY6H, LY86, LY9, LYPD6, LYPD6B, LYZ, LZTS1, MAL, MAL2, MAMDC2, MAN1C1, MAP3K15, MAP4K1, MAP6, MAPK4, MARVELD2, MAT1A, MATK, MCCD1, MCHR1, MCM10, MCOLN3, MECOM, MELK, MFSD6L, MKI67, MMP16, MMP9, MOGAT2, MOXD1, MPP2, MPP7, MPPED2, MRAP2, MRGPRF, MRO, MS4A14, MS4A6A, MS4A7, MSC, MT1F, MT1G, MT1H, MTNR1A, MTTP, MUC1, MUC12, MUC15, MUC6, MYBL2, MYBPH, MYEOV, MYH14, MYH8, MYLK3, MYO1F, MYO1G, MYO3A, MYO3B, MYOZ2, NAP1L2, NAPSA, NCAPG, NCCRP1, NCF1, NCKAP1L, NDC80, NDST3, NEIL3, NEK2, NEK6, NELL1, NETO2, NEU4, NHLRC4, NIPAL1, NKAIN1, NKD1, NKG7, NLRP2, NNMT, NOD2, NOL3, NOS1, NOS1AP, NPHS1, NPHS2, NPTX2, NPY5R, NR0B2, NR1I3, NR3C2, NRK, NRXN1, NTNG1, NTRK2, NUDT10, NUF2, NXPH2, NXPH4, OCLN, ODAM, OGDHL, OGN, OLFM3, OLFM4, OLFML2A, OLFML2B, OR51E1, OR51E2, OSCAR, OTOA, OVCH2, OVOL1, OVOL2, OXGR1, P2RX7, P4HA3, PACRG, PADI1, PADI2, PAH, PAK6, PALM3, PAPPA, PAPPA2, PARP15, PARVG, PATL2, PBK, PCBP3, PCDH15, PCDH20, PCDH9, PCDHA11, PCDHA12, PCDHB1, PCK1, PCP4, PCSK1N, PCSK6, PDCD1, PDE1A, PDGFRA, PDZRN4, PEG3, PFKFB2, PFKFB4, PGF, PHF21B, PHYHD1, PI16, PIGR, PIK3C2G, PIK3R5, PIK3R6, PKHD1L1, PKMYT1, PKP3, PLA2G2D, PLA2G4F, PLA2G7, PLA2R1, PLAG1, PLCL1, PLCXD3, PLD4, PLEK, PLEKHB1, PLEKHN1, PLG, PLIN2, PLIN5, PLK1, PLP1, PLXDC1, PLXNA4, PM20D1, PNCK, PNMA2, PNMT, POF1B, PON3, POU2F3, POU5F1, PPARGC1A, PPFIA4, PPM1E, PPM1H, PPP1R1A, PPP1R1B, PPP2R2B, PRAM1, PRDM1, PRDM16, PRF1, PRG2, PRKAR2B, PRND, PROC, PROM1, PROM2, PROX1, PROZ, PRR15, PRR15L, PRRG2, PRSS22, PRSS3, PRSS35, PRTG, PSAT1, PSCA, PSG5, PSORS1C1, PSTPIP1, PTGDS, PTGER1, PTGER3, PTGFR, PTH1R, PTHLH, PTPN22, PTPRCAP, PTPRN, PTPRQ, PTTG1, PVALB, PYHIN1, QRFPR, RAB25, RAB3B, RAB42, RALGPS1, RALYL, RANBP3L, RAP1GAP, RASAL3, RASD1, RASD2, RASL11B, RASSF10, RBM11, RBP2, REEP6, REG1A, RELN, RERGL, RFX8, RGS1, RGS6, RGS7, RHBG, RHCG, RHOH, RIC3, RIMBP2, RIPPLY1, RNASET2, RNF150, RNF43, ROS1, RPRM, RPS6KA6, RRM2, RSPO1, RUFY4, RUNX3, S100A14, S100A2, S1PR5, SACK1B, SACK1F, SALL3, SAMD3, SAP30, SASH3, SCARB1, SCD, SCD5, SCG2, SCGB2A1, SCGN, SCIN, SCN2A, SCN2B, SCN3A, SCN7A, SCNN1A, SCNN1B, SCNN1G, SCTR, SDS, SELPLG, SEMA5B, SEMA6D, SERPINA4, SERPINA5, SEZ6L2, SFRP1, SFTA2, SFTPB, SH2D1A, SH2D2A, SH3GL2, SH3GL3, SHBG, SHISA2, SHISA3, SHROOM3, SIAH3, SIGLEC1, SIGLEC10, SIGLEC8, SIGLEC9, SIM1, SIM2, SIRPG, SIT1, SIX4, SLA2, SLAMF6, SLAMF7, SLAMF8, SLC12A1, SLC12A3, SLC13A2, SLC13A3, SLC14A1, SLC14A2, SLC15A2, SLC16A1, SLC16A3, SLC16A5, SLC16A7, SLC17A2, SLC17A3, SLC17A4, SLC17A9, SLC1A3, SLC22A12, SLC22A13, SLC22A6, SLC22A7, SLC22A8, SLC26A4, SLC26A7, SLC28A1, SLC28A2, SLC29A2, SLC2A12, SLC2A5, SLC30A2, SLC30A8, SLC34A1, SLC34A3, SLC36A2, SLC37A2, SLC38A3, SLC38A4, SLC44A4, SLC47A2, SLC4A1, SLC4A11, SLC4A3, SLC4A8, SLC4A9, SLC5A11, SLC5A2, SLC5A7, SLC6A17, SLC6A19, SLC6A2, SLC6A20, SLC6A3, SLC6A4, SLC7A13, SLC7A14, SLC7A4, SLC7A8, SLC9A2, SLC9A3, SLC9A4, SLCO1A2, SLPI, SMIM43, SMOC1, SNX20, SORCS2, SOST, SOSTDC1, SOX11, SPAG4, SPC25, SPI1, SPINK1, SPINK13, SPMIP5, SPTBN2, SRGAP3, SSTR5, ST8SIA4, STAC2, STAC3, STAMBPL1, STAP1, STC2, STK32A, STK33, STOX1, STRA6, SUCNR1, SULT2B1, SUSD4, SVOPL, SYN2, SYT1, SYT10, SYT7, SYTL5, TAC1, TACSTD2, TAGLN3, TBC1D10C, TBL1Y, TBX15, TBX21, TCEAL2, TCF21, TDRD1, TDRD5, TDRD9, TEX11, TEX15, TFAP2A, TFAP2B, TFAP2C, TFCP2L1, TFR2, TGFBI, THRSP, THSD4, THSD7A, TIGIT, TIPE2, TJP3, TMC4, TMC8, TMEM174, TMEM207, TMEM213, TMEM45A, TMEM45B, TMEM61, TMEM72, TMEM91, TMEM92, TMPRSS2, TMPRSS4, TNFAIP6, TNFRSF18, TNFRSF4, TNFRSF6B, TNFRSF9, TNFSF13B, TNFSF14, TNFSF9, TNIP3, TNNC1, TNNI1, TNNT2, TNS4, TOP2A, TOX3, TPSAB1, TPSB2, TPX2, TRAT1, TREH, TREM2, TRIB3, TRIM29, TRIM50, TRIM9, TRNP1, TROAP, TRPA1, TRPM2, TRPM6, TRPV5, TRPV6, TSPAN8, TTC36, TTPA, TTR, TUBA3D, TUBA3E, TUBAL3, TUBB2B, TYMP, TYMS, TYROBP, TYRP1, UBASH3A, UBD, UBE2C, UCHL1, UGT1A1, UGT1A3, UGT2A1, UGT3A1, UGT3A2, UHRF1, UMOD, UMODL1, UNC13C, UNC13D, UNC5A, UNC5D, UPK1B, UPP2, USP44, VAT1L, VAV1, VEGFA, VGLL1, VIM, VSIG1, VSIG8, VSNL1, VTCN1, VWA2, VWA5B1, VWCE, VWF, WAS, WFDC2, WFIKKN2, WNK3, WNK4, WNT7A, WNT7B, WNT8B, WNT9B, WSCD2, WT1, XK, XPNPEP2, ZAP70, ZBP1, ZNF395, ZNF488, ZNF676, ZNF683, ZNF804B, ZNF98
Column: jcav12p6563s2.xlsx-Supplementary_Table_S2-Gene_Symbols
Caption: Supplementary table 2  Click here for additional data file

Genes (654): AADAT, AASS, ABAT, ABCB1, ABCB7, ABCC2, ABHD6, ABTB2, ACAA1, ACAD10, ACAD8, ACADM, ACADSB, ACAT1, ACE, ACE2, ACLY, ACO1, ACOT1, ACOT11, ACOT13, ACOT4, ACOX1, ACOX2, ACSF2, ACSL1, ACSL6, ACSM2A, ACSM2B, ACSM3, ACSS3, ACTRT1, ACY1, ADA, ADH1B, ADH1C, ADH6, ADHFE1, AFMID, AGMAT, AGXT2, AIF1L, AIFM1, AKT1, ALDH1A2, ALDH1B1, ALDH2, ALDH3A2, ALDH4A1, ALDH5A1, ALDH6A1, ALDH7A1, ALDOB, ALDOC, ALKBH7, ALOX5, AMACR, AMT, ANK2, ANK3, ANKRD35, ANPEP, ANXA1, ANXA4, ANXA5, APOL3, APOO, ARHGDIB, ARL6IP6, ASS1, ATP1A1, ATP1B1, ATP5IF1, ATP5MG, ATP5PB, ATP5PD, ATP5PF, ATP5PO, ATP6V0A4, ATP6V1D, ATP6V1F, ATP6V1G1, ATP6V1H, AUH, B3GAT2, BAIAP2, BCKDHB, BDH1, BHMT, BHMT2, BKGD, BMP4, BPHL, BSND, BTD, C11orf52, C11orf96, C1GALT1, C1GALT1C1, CA2, CA9, CAB39L, CALB1, CALML3, CAMK1D, CAPS, CARHSP1, CASP1, CASR, CAV1, CAVIN1, CAVIN3, CBR4, CCDC146, CCDC51, CCNT2, CD14, CD36, CD93, CDH1, CDH13, CDH16, CDHR2, CDHR5, CDK9, CELSR1, CENPE, CGNL1, CHCHD10, CHCHD4, CHDH, CHL1, CIT, CKMT2, CLEC4M, CLIC5, CLYBL, COA1, COA5, COA6, COBLL1, COCH, COL2A1, COL7A1, COQ3, CORO1A, COX17, COX5A, COX5B, COX6C, COX7A1, COX7A2, COX7A2L, COX7C, COXFA4, COXFA4L2, CPNE2, CPQ, CPT1A, CPT2, CRABP1, CRYBB3, CRYM, CSNK2A2IP, CST3, CSTB, CTSH, CYBB, CYC1, CYCS, CYP17A1, CYP24A1, CYP4A22, CYP4F2, DAO, DBT, DCP1B, DCXR, DDB2, DDC, DECR1, DGLUCY, DHODH, DHRS4, DHTKD1, DIAPH2, DIO1, DLD, DLST, DMGDH, DNAAF11, DNAH9, DOCK2, DPEP1, DPYS, DTNA, DTNBP1, DTX3L, DUSP9, EARS2, ECHDC3, ECHS1, ECI2, EHD2, EHHADH, ELFN2, EMC4, ENO2, ENOSF1, ENPP1, ENPP3, EPB41L3, EPCAM, ERAP2, ESPN, ETFA, ETFDH, EVL, EXOG, FABP1, FABP5, FABP7, FAHD2A, FAM151A, FAM162A, FBLN2, FBLN5, FBP1, FBP2, FCER1G, FCGR1A, FCGRT, FECH, FERMT1, FH, FHIT, FHL1, FMNL1, FMNL2, FMO1, FMO4, FTCD, FTH1, FUS, FXYD2, GABRA4, GATD3, GATM, GBP1, GBP2, GCA, GCDH, GCSH, GDA, GDPD4, GGACT, GGH, GIMAP1, GIMAP4, GIMAP7, GK, GLDC, GLOD5, GLS, GLUD1, GLUD2, GLYAT, GLYATL1, GM2A, GMFG, GNG5, GNS, GOT2, GPAT3, GPD1, GPRIN3, GPT2, GRB14, GRHPR, GSTA3, GSTM3, GTF2F2, GUCY1A1, GUCY1B1, GYS1, H1-10, H1-4, H1-5, H2AC14, H2AZ2, H2BC14, H2BC21, H4C1, HADH, HAO2, HBE1, HCK, HCLS1, HES1, HIBCH, HINT2, HK2, HLA-A, HLA-DRB1, HMGA1, HMGB2, HMGB3, HMGCL, HMGN1, HMGN4, HOGA1, HP1BP3, HPD, HPGD, HSD11B2, HSD17B10, HSD17B11, HSDL2, HSF1, HSPD1, IDH2, IDO1, IGF2BP1, IKBIP, INPP5D, ISG15, ISOC2, ITGAE, ITGAM, ITGB2, ITIH3, IYD, KCNJ15, KGD4, KIF2A, KMO, LACTB2, LAMA2, LAMA4, LAMB4, LBP, LCN2, LCP1, LCP2, LDHA, LGALS1, LHPP, LIPA, LLGL2, LOC102724652, LPCAT1, LRP2, LSP1, LXN, LYZ, LZTS1, MACROD1, MAOA, MAP1B, MARCKS, MARCKSL1, MARS2, MARVELD2, MBOAT7, MCAM, MCCC1, MCCC2, MCEE, METTL3, MGAM, MIOX, MISP3, MME, MMP24OS, MMUT, MPP7, MPST, MRPL3, MRPL44, MRPL49, MRPS21, MRPS25, MRPS33, MSRA, MT-CO2, MT-ND3, MT1F, MT1H, MTARC2, MTCH2, MTTP, MVK, MYO7B, MZB1, NAT8, NCF1, NCKAP1L, NDRG1, NDUFA10, NDUFA11, NDUFA12, NDUFA13, NDUFA2, NDUFA5, NDUFA6, NDUFA7, NDUFA8, NDUFA9, NDUFAB1, NDUFAF2, NDUFAF5, NDUFAF8, NDUFB1, NDUFB10, NDUFB11, NDUFB3, NDUFB4, NDUFB5, NDUFB6, NDUFB7, NDUFB8, NDUFB9, NDUFC2, NDUFS1, NDUFS2, NDUFS3, NDUFS4, NDUFS5, NDUFS6, NDUFS7, NDUFV1, NDUFV2, NDUFV3, NEBL, NHERF1, NLRC4, NMNAT3, NNMT, NNT, NOS1, NPC2, NPHS2, NQO2, NUBP2, NUDT6, NYAP2, OAT, OGDHL, OGFR, OXCT1, P4HA1, PACSIN3, PAH, PALM, PAPLN, PBLD, PC, PCCA, PCCB, PCK1, PCK2, PCLO, PCP4, PCYT2, PDHA1, PDHB, PDK1, PDLIM1, PDLIM2, PDZK1, PDZK1IP1, PEBP4, PECAM1, PEPD, PFKP, PGK1, PGM2L1, PHGDH, PHYH, PIPOX, PKLR, PKM, PLCL1, PLD3, PLIN2, PLLP, PLOD1, PLOD2, PLOD3, PML, PPIF, PRDX3, PRODH2, PRORP, PSAT1, PSMB10, PSMB9, PTGDS, PTH1R, PTPRC, PVALB, PYCARD, PYGL, PYURF, QKI, QPRT, RAC2, RALGPS2, RAP1GAP, RASAL3, RBM3, RIC8A, RIDA, RNASE1, RNASE4, RPL34, RPL35A, RPL37A, RPP30, S100A10, S100A11, S100A2, SAMHD1, SAMM50, SARDH, SASH1, SAT2, SCGN, SCIN, SDC1, SDHA, SDHB, SDHC, SELENBP1, SEMA5B, SEPTIN8, SERPINB1, SFRP1, SFXN2, SH3GL2, SIAE, SIAH2, SIPA1, SIRPA, SLC12A1, SLC12A3, SLC13A2, SLC16A3, SLC16A7, SLC22A13, SLC22A4, SLC22A5, SLC22A6, SLC23A1, SLC25A10, SLC25A4, SLC25A5, SLC27A2, SLC27A3, SLC2A1, SLC2A2, SLC2A3, SLC30A7, SLC30A9, SLC35A1, SLC35F2, SLC36A2, SLC3A1, SLC3A2, SLC47A1, SLC4A4, SLC5A1, SLC5A10, SLC5A12, SLC5A2, SLC5A9, SLC6A13, SLC6A19, SLC7A8, SMIM24, SORD, SORT1, SPARC, SPARCL1, SPON1, SPTBN5, STEAP4, STRA6, STX3, SUCLG1, SUCLG2, SUGCT, SULT1C2, SUOX, TAOK2, TAPBP, TBC1D23, TBXAS1, TGFB1, TGM2, TGOLN2, THSD4, TIA1, TIMCC, TINAG, TKFC, TMCO1, TMED2, TMEM72, TMEM88, TNS4, TPD52L1, TPP1, TPPP3, TPSAB1, TRIM2, TRIT1, TRPV4, TSC22D1, TSPAN1, TST, TTC17, TTC39A, TTLL11, TUBB, TUBB6, TXN2, TYMP, UBE2I, UCHL1, UGT1A9, UGT2B17, UGT2B7, UMOD, UPB1, UQCRC1, UQCRC2, UQCRFS1, UQCRH, VCAM1, VCAN, VIL1, VIM, VTI1A, VWF, WDR13, WDR87, XPNPEP2, XPNPEP3, ZFP62, ZNF177, ZNF431, ZNF665, ZNF804A
Column: jcav12p6563s1.xlsx-Sheet1-Gene_name
Caption: Supplementary table 1  Click here for additional data file

Paper: PMC8489142
